Source: Rummagene, which extracts columns of genes from supplementary tables. Genes are given as human symbols even where the study used another organism, and not in the table's order.

Genes (5): BDNF, BGLAP, NGF, SPP1, VEGFA
Column: main.nxml-Table_1-Gene

Paper: PMC12557498
